Paper: PMC9210802
Source: Rummagene, which extracts columns of genes from supplementary tables. Genes are given as human symbols even where the study used another organism, and not in the table's order.

Column: 41584_2022_Article_797.nxml--Gene
Caption: disorders are caused by mutations in single genes related to control of inflammation (Table **1**)  Monogenic autoinflammatory diseases driven by IL-1NLRP3MEFVMVKTNFRSF1AIL1RNPSTPIP1CDC42LPIN2
Genes (8): CDC42, IL1RN, LPIN2, MEFV, MVK, NLRP3, PSTPIP1, TNFRSF1A
